Paper: PMC11543460
Source: Rummagene, which extracts columns of genes from supplementary tables. Genes are given as human symbols even where the study used another organism, and not in the table's order.

Column: DataSheet1.docx-0-Supplementary_Table_S1_Primers_for_qRT-PCR_detection
Genes (6): CCND1, ACSF2, ACSL1, MTMR9, AKT1, CPNE3
